Source: Rummagene, which extracts columns of genes from supplementary tables. Genes are given as human symbols even where the study used another organism, and not in the table's order.

Genes (290): ABCB1, ABCC1, ABCG2, ABL1, ACE, ACHE, ACP1, ADAM17, ADORA1, ADORA2A, ADORA3, ADRA2A, ADRA2B, AHR, AKR1B1, AKR1B10, AKR1C1, AKR1C2, AKR1C3, AKT1, ALK, ALOX12, ALOX15, ALOX5, AMY1A, APEX1, AR, ARG1, AURKA, AXL, BCHE, BCL2, BCL2L1, BTK, CA1, CA2, CA4, CA9, CALM1, CASP3, CBR1, CCNB1, CCND1, CCND2, CCND3, CCNE1, CCR1, CD38, CDC25C, CDC42, CDK1, CDK2, CDK4, CDK6, CES1, CFTR, CHEK1, CHEK2, CHRNA7, CMA1, CNR2, CRHR1, CSNK2A1, CTSB, CTSD, CTSL, CXCR1, CYP11B1, CYP1A1, CYP1A2, CYP1B1, CYP2C19, CYP2C9, CYP2D6, CYP51A1, DAO, DAPK1, DHFR, DNMT1, DPP4, DRD2, DYRK1A, EDNRA, EGFR, ELANE, EPHA2, EPHX1, EPHX2, ERBB2, ERN1, ESR1, ESR2, ESRRA, F2, F3, FAAH, FABP1, FABP2, FABP4, FABP5, FGF2, FGFR1, FLT1, FLT4, FUT4, FUT7, FYN, G6PD, GABRA2, GBA1, GPBAR1, GPR35, GRK6, GSK3B, GSR, GUSB, HCRTR1, HDAC1, HIF1A, HK2, HMGCR, HPGD, HPGDS, HPRT1, HPSE, HRAS, HSD11B1, HSD11B2, HSD17B2, HSP90AA1, HSP90B1, HTR3A, ICAM1, IDO1, IGF1R, IGFBP3, IKBKB, IL2, IL6, IMPDH2, INSR, IRAK4, JAK1, JAK2, JAK3, KCNMA1, KCNN4, KDM1A, KDR, KIT, KLK1, LCK, LGALS3, LGALS9, MAOA, MAP3K8, MAPK1, MAPK10, MAPK14, MAPK3, MAPK8, MAPKAPK2, MAPT, MCL1, MDM2, MET, METAP2, MGLL, MME, MMP1, MMP12, MMP13, MMP14, MMP2, MMP3, MMP7, MMP8, MMP9, MPG, MPO, MST1R, MTNR1A, MTNR1B, MYLK, NEK6, NOS2, NQO1, NQO2, NR1H2, NR1H3, NR1H4, NR1I3, NR3C1, NR3C2, NTRK1, NUAK1, ODC1, OGA, OPRM1, P2RX7, PARP1, PDE4A, PDE5A, PDGFRB, PFKFB3, PGD, PIK3CA, PIK3CB, PIK3CD, PIK3CG, PIK3R1, PLA2G1B, PLA2G2A, PLA2G4A, PLA2G7, PLG, PLK1, PNP, POLB, PPARA, PPARD, PPARG, PREP, PRF1, PRKCA, PRKCD, PTGDR2, PTGER2, PTGES, PTGFR, PTGIR, PTGS1, PTGS2, PTK2, PTPN1, PTPN11, PTPN2, PTPN6, PTPRF, PTPRS, RAC1, RET, ROCK2, RORC, RPS6KA3, RPS6KB1, RXRA, SCD, SELE, SERPINE1, SGK1, SHH, SIRT1, SIRT2, SLC29A1, SLC2A1, SLC6A4, SPHK1, SPHK2, SQLE, SRC, SREBF2, SSTR2, SSTR4, ST6GAL1, STAT1, STAT3, SYK, TACR2, TBXAS1, TERT, TGM2, TLR9, TNF, TNFRSF1A, TOP1, TOP2A, TRPA1, TRPV1, TRPV4, TSPO, TTR, TYMS, TYR, VDR, VEGFA, WEE1, XBP1, XDH, ZAP70
Column: mmc2.xlsx-Sheet1-Supplementary_Table_S2_Overlapping_targets_between_HBHP_and_UC
Caption: Multimedia component 2

Genes (467): ABCB1, ABCC1, ABCG2, ABL1, ACE, ACHE, ACP1, ADAM17, ADK, ADORA1, ADORA2A, ADORA2B, ADORA3, ADRA2A, ADRA2B, ADRA2C, AGPAT2, AGTR1, AHR, AKR1A1, AKR1B1, AKR1B10, AKR1C1, AKR1C2, AKR1C3, AKR1C4, AKT1, ALK, ALOX12, ALOX15, ALOX5, ALOX5AP, AMY1A, APEX1, APP, AR, ARG1, AURKA, AURKB, AVPR2, AXL, BACE1, BAD, BCAT2, BCHE, BCL2, BCL2A1, BCL2L1, BCL2L10, BCL2L2, BMP1, BTK, CA1, CA12, CA13, CA14, CA2, CA3, CA4, CA5A, CA5B, CA6, CA7, CA9, CALM1, CAMK2B, CAPN1, CASP3, CBR1, CCNB1, CCNB2, CCNB3, CCNC, CCND1, CCND2, CCND3, CCNE1, CCR1, CD38, CDC25A, CDC25B, CDC25C, CDC42, CDC7, CDK1, CDK2, CDK4, CDK5, CDK5R1, CDK6, CDK8, CES1, CES2, CFTR, CHEK1, CHEK2, CHRM1, CHRM2, CHRM4, CHRNA7, CLK1, CMA1, CNR2, CPB1, CRHR1, CSNK2A1, CTSB, CTSD, CTSK, CTSL, CTSS, CTSV, CXCR1, CYP11B1, CYP11B2, CYP17A1, CYP19A1, CYP1A1, CYP1A2, CYP1B1, CYP2C19, CYP2C9, CYP2D6, CYP51A1, DAO, DAPK1, DHCR7, DHFR, DNM1, DNMT1, DPP4, DRD2, DRD3, DRD4, DUSP3, DYRK1A, DYRK1B, EDNRA, EGFR, EIF4H, ELANE, ELOVL6, EPHA2, EPHX1, EPHX2, ERBB2, ERN1, ESR1, ESR2, ESRRA, ESRRB, F10, F2, F3, FAAH, FABP1, FABP2, FABP3, FABP4, FABP5, FDFT1, FFAR1, FGF1, FGF2, FGFR1, FKBP1A, FLT1, FLT3, FLT4, FNTA, FNTB, FUCA1, FUT4, FUT7, FYN, G6PD, GABBR1, GABRA1, GABRA2, GABRA3, GABRA5, GABRA6, GABRB2, GABRB3, GABRG2, GBA1, GCGR, GLO1, GLRA1, GPBAR1, GPR35, GRIA1, GRK5, GRK6, GRM2, GRM4, GRM5, GSK3A, GSK3B, GSR, GUSB, HAO1, HCRTR1, HCRTR2, HDAC1, HIF1A, HK1, HK2, HMGCR, HPGD, HPGDS, HPRT1, HPSE, HRAS, HSD11B1, HSD11B2, HSD17B1, HSD17B2, HSD17B3, HSP90AA1, HSP90AB1, HSP90B1, HTR2B, HTR3A, ICAM1, IDO1, IGF1R, IGFBP3, IKBKB, IL2, IL6, IMPDH2, INSR, IRAK4, JAK1, JAK2, JAK3, KCNA5, KCNH2, KCNMA1, KCNN4, KDM1A, KDM4E, KDM5A, KDR, KIT, KLK1, KLK2, LCK, LGALS3, LGALS9, LIMK1, MAOA, MAOB, MAP3K8, MAP3K9, MAP4K4, MAPK1, MAPK10, MAPK11, MAPK14, MAPK3, MAPK8, MAPKAPK2, MAPT, MCL1, MDM2, MEN1, MET, METAP2, MGLL, MKNK1, MME, MMP1, MMP12, MMP13, MMP14, MMP16, MMP2, MMP3, MMP7, MMP8, MMP9, MPG, MPI, MPO, MST1R, MTNR1A, MTNR1B, MYLK, NAE1, NEK2, NEK6, NEU4, NMBR, NMUR2, NOS2, NOX4, NPC1L1, NPY5R, NQO1, NQO2, NR1H2, NR1H3, NR1H4, NR1I3, NR3C1, NR3C2, NTRK1, NTRK2, NUAK1, ODC1, OGA, OPRD1, OPRM1, P2RX7, PABPC1, PARP1, PCSK7, PDE10A, PDE4A, PDE4B, PDE4C, PDE4D, PDE5A, PDGFRB, PFKFB3, PGD, PGGT1B, PIK3CA, PIK3CB, PIK3CD, PIK3CG, PIK3R1, PIM1, PIM2, PKN1, PLA2G10, PLA2G1B, PLA2G2A, PLA2G4A, PLA2G5, PLA2G7, PLG, PLK1, PNP, POLB, PPARA, PPARD, PPARG, PPIA, PREP, PRF1, PRKACA, PRKCA, PRKCD, PRKCH, PRKDC, PTAFR, PTGDR2, PTGER1, PTGER2, PTGES, PTGFR, PTGIR, PTGS1, PTGS2, PTK2, PTPN1, PTPN11, PTPN2, PTPN6, PTPRF, PTPRS, PYGL, QPCT, RAC1, RET, ROCK1, ROCK2, RORA, RORC, RPS6KA3, RPS6KB1, RXRA, SAE1, SCARB1, SCD, SCN10A, SCN2A, SCN9A, SELE, SERPINA6, SERPINE1, SGK1, SHBG, SHH, SIGMAR1, SIRT1, SIRT2, SIRT3, SLC22A12, SLC28A3, SLC29A1, SLC2A1, SLC2A2, SLC2A3, SLC5A1, SLC5A2, SLC6A2, SLC6A4, SLC6A9, SNCA, SPHK1, SPHK2, SQLE, SRC, SREBF2, SSTR1, SSTR2, SSTR3, SSTR4, SSTR5, ST3GAL3, ST6GAL1, STAT1, STAT3, STS, SYK, TACR2, TACR3, TAS2R31, TBXAS1, TDO2, TERT, TGM2, THRA, THRB, TLR9, TNF, TNFRSF1A, TNKS, TNKS2, TOP1, TOP2A, TRPA1, TRPC3, TRPC6, TRPM8, TRPV1, TRPV4, TSPO, TTR, TUBB1, TUBB3, TYMS, TYR, UBA2, UGT2B7, VCP, VDR, VEGFA, WEE1, XBP1, XDH, YWHAG, ZAP70
Column: mmc1.xlsx-Sheet1-Supplementary_Table_S1_The_targets_of_compounds_in_HBHP
Caption: Multimedia component 1

Paper: PMC10746484
